Paper: PMC9592823
Gene lists read by software from the paper's tables and supplementary files (Rummagene). Names were converted to human gene symbols, whatever the organism studied; row order is not kept.

Column: Table6.XLSX-Supp_Table_6-Unnamed_1
Caption: Click here for additional data file
Genes (97): ABHD4, AMIGO3, ANKZF1, ATP11B, BBC3, BSDC1, C14orf39, CAMLG, CLDND1, CRIPT, CYP1A1, DGCR8, DHX37, DISC1, DTWD2, EEF2KMT, FECH, FOLR3, FRAT1, FRAT2, GADD45G, GCLC, GCLM, GPATCH4, GPR162, HBP1, HEATR3, HECA, HMOX1, IL15RA, IRS2, JMY, JUND, KLHL15, KLHL24, LANCL2, LTV1, MAFG, MARS2, MAT2A, METTL1, MIX23, MMACHC, MON1A, MRPL54, MS4A2, MTX3, MYB, NBR1, NCOA5, NOL10, NUBP1, NUMBL, OTUD5, PER2, PHKB, PIM1, PJA2, PLP2, PNRC1, PTS, RASL11B, RASSF1, RETNLB, RFFL, RIT1, SCFD2, SEC14L1, SERPINA3, SIAH1, SLC19A1, SLC35D2, SLC7A11, SP2, SQSTM1, SRFBP1, SRXN1, STK40, SYF2, TCF25, TEF, TMEM50A, TNKS, TP53INP1, TXNRD1, U2AF2, UBE2J1, ULK1, UTP15, UTP20, WBP2, ZFAND5, ZNF160, ZNF222, ZNF414, ZNF668, ZXDB
